Paper: PMC12751377
Source: Rummagene, which extracts columns of genes from supplementary tables. Genes are given as human symbols even where the study used another organism, and not in the table's order.

Column: 12906_2025_5188_MOESM3_ESM.docx-0-Gene_name
Genes (43): ACHE AKT1 AR BCL2 BCL2L1 CA2 CASP3 CASP9 COL3A1 CYP1B1 CYP3A4 DPP4 ESR2 F2 FASLG GSK3B HMGCR HSP90AA1 HSPB1 HTR2A IFNG IL1B IL4 IL6 KDR MMP2 NFE2L2 NOS2 NOS3 NQO1 OPRM1 PPARG PTGS1 PTGS2 RAF1 RB1 RELA SOD1 STAT1 TGFB1 TNF TP53 VCAM1

Column: 12906_2025_5188_MOESM5_ESM.docx-0-Human_1
Genes (9): AKT1 C1QTNF1 CASP3 HSP90AA1 IL1RAPL2 IL6ST PPARGC1A PTGS2 TP53RK
